Source: Rummagene, which extracts columns of genes from supplementary tables. Genes are given as human symbols even where the study used another organism, and not in the table's order.

Genes (43): CHD9, COL6A3, IL7, ZMAT4, COP1, TSPYL6, EML6, ZC2HC1A, MEOX2, SPTBN1, MLPH, ADAMTS9, PAK1IP1, IDO1, COPS8, RBL2, RBM44, DMRTA1, FTO, ITGB1, PAPPA2, RAMP1, NRP1, CIMIP6, ERLEC1, RPGRIP1L, AGMO, PSME4, ELOVL2, NEDD9, SYCP2L, PRLH, GPR75, RAB17, MAK, PKIA, TOX3, TFAP2A, SMIM13, GCM2, IDO2, AKTIP, TCIM
Column: pone.0202479.s004.xlsx-Zebu_excess-Gene_name
Caption: within substantial excess zebu ancestry regions and 721 genes within deficient zebu ancestry regions “**S3 Table**  Genes within the substantial excess and deficient zebu ancestry regions.(XLSX)  Click here for additional data file

Genes (513): DDR2, FBXO15, PLOD1, ITCH, LMCD1, CNPY3, AK5, BRPF1, PFN2, LEPR, SLC17A5, CIDEC, MRPS2, PTK7, CUL5, KDM5B, HLA-DQB2, P2RY13, SFSWAP, ARHGAP22, CACNA1H, RXRB, WDFY4, CCDC78, SNU13, LMO3, ST3GAL1, CENPK, VPS13D, MRPL28, PPP1R26, CACNA1B, DEDD, METRN, NRARP, PPP2R5D, TRDMT1, PPWD1, ABO, TAP2, STRAP, ZBTB22, CENPM, USP33, EXD3, ARFGEF2, C12orf60, CD28, COX6B1, MLN, ARHGDIB, OXTR, KCNQ5, TIMM21, STAU1, LGR5, TMEM141, JAK1, MFN1, CCDC47, NME4, P2RY14, RABIF, EXPH5, RGS4, MAP3K3, NSMF, CPLX2, FCRLB, HMGA1, TEX2, ZMYND19, MEI1, SULF2, OLFM1, CPNE9, LEPROT, CTLA4, BAIAP3, KLHL31, KLC4, RAPH1, NOXA1, BNIP3, FLT4, WBP11, TNFRSF1B, RXFP1, RING1, RXRA, PTGIS, HAGHL, LCN10, DCAF7, P2RY12, RPUSD1, CDO1, CACFD1, LRRC38, DDX5, PHPT1, TRAF2, INPP4B, ATG12, STK32C, KCNJ5, CCDC190, PSMB8, SCOC, LTN1, ANKUB1, HHIPL1, ARPC4, EYA2, ATM, DLG5, STRADA, LUC7L, PIGK, SSNA1, SGTB, MTMR14, CUL9, ZBTB9, SQSTM1, TAP1, TUBB4B, TCF20, EIF2S2, SLC22A7, GRIN1, AADAC, HLA-DOB, DDX43, TMEM217, NPAT, SACK1B, CUBN, RNF130, RAB11FIP3, MPZ, DNAJC6, CFAP126, TMEM203, STKLD1, MIGA1, NAGA, ELMOD2, POGLUT3, PRPH2, TSC22D2, FTSJ3, DDX10, CAPN15, LVRN, ABI2, CD109, NDRG1, TSTD1, LRRC27, CIMIP2A, SPATA19, MEA1, KCNB1, CHTF18, GPR171, ULK1, FBXW5, CRIP3, RNF224, STUB1, PPIL1, PNPLA7, JAM3, DAXX, ERP27, H2AJ, NETO1, JMJD8, RASGEF1C, C4orf46, THUMPD3, ARHGAP30, VAV2, JAKMIP3, MMP17, DECR2, DIPK1B, SMARCA2, DBH, B3GALT4, DDX42, KLHL12, CLRN1, WBP2NL, CMTR1, HSPA6, SCN4A, RNF13, TEKT4, RAB40C, NLN, CYSRT1, KCNMA1, RIMBP2, TSPAN8, GRM7, ACO2, ADAMTS6, LMF1, USP21, GNG13, ADIPOR1, TICAM2, PDIA2, VSTM4, BRD3, ART4, GRM4, HACD1, CSE1L, WWTR1, PMM1, MAPK9, UHMK1, TMEM210, GFPT2, TBL1XR1, CEP95, DUSP12, NDUFA6, RGS11, LRRC18, FEM1C, MGST1, THOC3, LCN8, AXIN1, SMURF2, LIMD2, HSD17B8, TRIM23, MYMK, PPID, PTGDS, PTCRA, C8G, IP6K3, ARRDC1, PFDN6, HLA-DMA, EP400, HEMK2, HBQ1, STX2, ZMAT3, AZI2, SETD5, ANTKMT, CIAO3, UCP1, BARX2, FBXL16, SLC34A3, MINDY4B, NECTIN4, ITPR3, ICAM2, ELMOD1, NFAM1, PGAP6, SOX8, PEX6, LCNL1, ADAMTS4, FCN2, TMEM236, TOB2, CPNE5, SRF, PSMB9, FCER1G, ZNFX1, MSANTD3, RABL6, NEXN, FAM163B, CMC1, FCRLA, WDR90, TACO1, MRPL2, NELFB, ACAT1, OOEP, RHBDF1, PHF1, NHLRC4, MBNL1, SFXN1, CDKN1A, C6orf89, USF1, GNPTG, SMARCD2, PI16, DDX27, SPATA46, ZZZ3, AK4, SNRNP25, MFN2, PIK3CA, MIIP, ERBIN, CUTA, PDPN, XRCC6, C1QTNF8, RPL7A, ICOS, PIGQ, SLC15A5, UBE2I, ADGRD1, RPS18, ZMYND8, TOR4A, MAMDC4, DLK2, PECAM1, ALKBH8, SLA, UAP1, CLGN, HRH2, CNOT6, PTPRO, PPOX, LEMD2, ATF6, TEF, EDF1, NDUFS2, TBC1D9, BRD2, SPMIP2, CHMP4B, LCN15, RERG, POLR3H, BICRAL, GNMT, ZC3H7B, TINAG, POLR3K, KCNMB3, SSTR5, WDR46, BCL11B, ADAMTS13, ZNF639, RPL7L1, FZD10, SMDT1, KHDC3L, PIM1, UBE2U, VPS52, NUF2, AHCY, ADAM10, PUS1, DERA, PSMC5, LCN1, RGS5, LIPC, TBCC, GNB4, PIWIL1, CACHD1, RHBDL1, F11R, TPSB2, MILR1, SETD3, DPYSL4, NR1I3, TNFRSF8, NPRL3, SRGAP3, CCDC183, HTR1A, DPH7, ARHGAP32, APOA2, CUL7, VIM, HBM, ST6GALNAC5, PHF20L1, CCNK, UBR2, FGD2, TMEM273, TG, MED12L, BAK1, AQP9, ZNF318, RHOT2, TJAP1, NDOR1, LHFPL4, CAV3, RNF208, GUCY2C, PDE6H, DHRS3, SMCO3, TBC1D22B, PWWP2B, PCP4L1, MAPK8, SDHC, SURF2, SREK1, LRRC1, ADAMTSL2, SIMC1, TMED7, PHETA2, PHF5A, EHMT1, REXO4, CCDC134, COL11A2, ROR1, SYNGAP1, RGL2, FAM170B, GPR87, TBC1D9B, TNIP3, MCRIP2, ENTPD8, PIERCE1, KLHDC3, DESI1, NUDT3, B4GALT3, KIAA1191, POLG2, MRPL41, MGAT4D, SARDH, MRNIP, KIFC1, SLC39A7, AJM1, PRR35, ETFDH, TAPBP, KLHDC9, TNFSF4, IL15, MED22, TSR3, OGG1, TADA3, SUCNR1, MLIP, PREX1, WDR24, STAM, TRAPPC13, CCN4, CYB5R1, CSDC2, WFIKKN1, LRRC26, SLC2A6, SREBF2, ERN1, GCLC, CAMK1, CCDC85C, FNIP2, ARHGDIG, IGSF10, DNPH1, POLR3A, RAB39A, COMMD2, ALDH1A2, ZNF341, AGPAT2, RAD18, UFC1, HSD17B7, RPUSD3, CD79B, IGSF9B, DRD1, SURF6, MPG, RNF8, COL5A1, NIT1, ASIP, RALY, NCOA3
Column: pone.0202479.s004.xlsx-Zebu_deficient-Gene_name

Genes (45): APBA3, EBI3, HAL, MFSD12, ZFR2, AMDHD1, MRPL54, TMIGD2, LTA4H, STAP2, RAX2, DPP9, PIAS4, LRG1, SEMA6B, CREB3L3, ANKRD24, TBXA2R, MPND, UBXN6, SIRT6, TIPE1, PLIN4, YJU2, GRM3, CACTIN, EEF2, SHD, DAPK3, MATK, PLIN5, CDK17, FSD1, PIP5K1C, MYDGF, ZBTB7A, ELK3, FUCA1, ATCAY, TJP3, CCDC38, CHAF1A, ENTHD1, CNR2, SH3GL1
Column: pone.0202479.s005.xlsx-iHS-Gene_name
Caption: N’Dama comparison Rsb regions, and two genes in the single Nelore comparsion Rsb region “**S4 Table**  Genes within the candidate signatures of selection regions identified by iHS and Rsb analyses.(XLSX)  Click here for additional data file

Genes (57): ID3, TBXA2R, TXNDC2, GPCPD1, PPP2R2B, JPH3, TMEM50A, TMSB10, PROKR2, WNT4, HNRNPR, HAL, RALGAPA2, KCMF1, RXFP2, CDK17, SLC23A2, CNR2, KL, LTA4H, KLHDC4, ELOA, RPL11, PITHD1, GPR151, CDS2, KDM4B, RSRP1, LUZP1, ADARB2, HMGCL, SYF2, E2F2, TCEA3, SLC7A5, ELK3, RAB31, VAPA, MFSD12, AMDHD1, CACTIN, ASAP3, GALE, ZNF436, KDM1A, FUCA1, SNRPF, MACO1, FBXO31, UHRF1, CCDC38, ATP23, TCERG1, B3GLCT, HTR1D, PCNA, ZCCHC14
Column: pone.0202479.s005.xlsx-Sheko_N_Dama_Rsb-Gene_name

Paper: PMC6095569
